Paper: PMC7364866
Gene lists read by software from the paper's tables and supplementary files (Rummagene). Names were converted to human gene symbols, whatever the organism studied; row order is not kept.

Column: cjh-37-10-837.nxml--髓系
Caption: ALL诊断应采用MICM(形态学、免疫学、细胞遗传学和分子学)诊断模式[5]，诊断分型采用WHO 2016标准。最低标准应进行细胞形态学、免疫表型检查，以保证诊断的可靠性；骨髓中原始／幼稚淋巴细胞比例≥20％才可以诊断ALL；免疫分型应采用多参数流式细胞术，最低诊断分型可以参考1995年欧洲白血病免疫学分型协作组(EGIL)标准(表1)[6]，疾病分型参照WHO 2016版分类标准[3]。同时应除外混合表型急性白血病，混合表型急性白血病的系列确定建议参照WHO 2008造血及淋巴组织肿瘤分类的标准(表2)，可以同时参考1998 EGIL标准(**表3**)  双表型急性白血病的诊断积分系统(EGIL, 1998)MPOCD117CD13CD33CDw65CD14CD15CD64
Genes (7): ANPEP CD33 MPO CD14 FCGR1A FUT4 KIT
